Paper: PMC4166519
Source: Rummagene, which extracts columns of genes from supplementary tables. Genes are given as human symbols even where the study used another organism, and not in the table's order.

Column: v1.xml-Table_1-Gene
Genes (8): BAK1, BCL2, BCL2L2, DAPK1, FAS, FASLG, NOD1, TNFRSF1B

Column: v1.xml-Table_4-Symbol
Genes (18): BCL10, BCL2, BCL2L1, BCL2L11, BIRC6, BIRC7, CASP4, CASP5, CASP8AP2, CFLAR, DAPK1, FAS, MCL1, NOD1, PEA15, TNF, TNFRSF25, XIAP

Column: v1.xml-Table_5-Gene_symbol
Genes (7): BAK1, BCL2, BCL2L2, DAPK1, FAS, FASLG, NOD1
